Paper: PMC8817590
Source: Rummagene, which extracts columns of genes from supplementary tables. Genes are given as human symbols even where the study used another organism, and not in the table's order.

Column: 12864_2022_Article_8343.nxml--Gene_symbol
Caption: in order to determine the ε2-4 genotypes. The gene information is summarized in Table **3**  Gene listPSEN2TARDBPCHMP2BTREM2VCPPSEN1FUSGRNMAPTAPOEAPP
Genes (11): APP, PSEN1, PSEN2, APOE, FUS, CHMP2B, GRN, TARDBP, VCP, TREM2, MAPT
